Paper: PMC11106987 (part 2 of 5)
Source: Rummagene, which extracts columns of genes from supplementary tables. Genes are given as human symbols even where the study used another organism, and not in the table's order.

Column: 12885_2024_12367_MOESM4_ESM.xlsx-CDKL1_OPRD1_PLOD1and_AL117692_1-Unnamed_3
Genes (18): GPD1L PRXL2A NRG1 CDK20 KIF19 ARID4B CUX1 SLC16A14 L2HGDH FGF5 ASIC2 MAP4K5 AFF2 PHKB VWA3B NCKAP5 USP6NL SPOCK3

Column: 12885_2024_12367_MOESM4_ESM.xlsx-CDKL1_OPRD1_PLOD1and_AL117692_1-Unnamed_5
Genes (22): LENG1 PRXL2A RFXANK ARID4B LINC02210-CRHR1 PRDM10 MAP4K5 DOK5 GPCPD1 SLC16A14 NCKAP5 WDR62 PHKB UTRN USP6NL CRHR1 ASIC2 GPD1L CDK20 MEGF11 CEACAM19 PRICKLE2

Column: 12885_2024_12367_MOESM4_ESM.xlsx-CDKL1_OPRD1_PLOD1and_AL117692_1-Unnamed_7
Genes (30): INCA1 PRDM10 CLN5 BEND4 WDR62 DOP1B DHX35 ZNF33B KANK1 SSBP3 PCDH11X PLXNA4 ARID4B EPB41 DZIP3 ASIC2 FOXP1 C17orf100 GPD1L SASH1 TRAM1 SLC16A14 CLYBL SCLT1 ZKSCAN2 GRK6 NCKAP5 ARHGAP32 GPCPD1 KHSRP

Column: 12885_2024_12367_MOESM4_ESM.xlsx-CDKL1_OPRD1_PLOD1and_AL117692_1-Unnamed_9
Genes (7): ASIC2 UNC79 GMEB1 MAP3K5 NCKAP5 ATP10A ARID4B

Column: 12885_2024_12367_MOESM4_ESM.xlsx-CDKL1_OPRD1_PLOD1and_AL117692_1-Unnamed_11
Genes (9): TENM1 ARID4B EPB41 ASIC2 SLCO1C1 TRIO PCDH11X NCKAP5 ATP8A2

Column: 12885_2024_12367_MOESM4_ESM.xlsx-CDKL1_OPRD1_PLOD1and_AL117692_1-Unnamed_13
Genes (27): PTPRN2 MINDY4 WDR62 TEAD1 ZFPM1 NUP35 JPT1 C11orf58 RBL1 YAE1 NRXN1 ASIC2 PTPRD SNRPB2 AGTRAP IL12RB2 SLC16A14 LGR4 TRAM1 STK26 ETV5 COG5 LAMB4 NEGR1 BARD1 PGCKA1 RPL27A

Column: 12885_2024_12367_MOESM4_ESM.xlsx-CDKL1_OPRD1_PLOD1and_AL117692_1-Unnamed_17
Genes (8): SLC16A14 GLDC HPCA ASIC2 TGFBR3 FAP VPS13D WDR62

Column: 12885_2024_12367_MOESM4_ESM.xlsx-CDKL1_OPRD1_PLOD1and_AL117692_1-Unnamed_19
Genes (23): SPOCK3 ARID4B SLC16A14 ANKFN1 PRXL2A PHKB PCDH11X TNS1 GPD1L RPTOR CSAG3 SOS2 EPHA3 CGNL1 ASIC2 ARK2C CDKL1 DLG2 TJP1 ATL1 GAK WDR62 PLXNC1

Column: 12885_2024_12367_MOESM4_ESM.xlsx-CDKL1_OPRD1_PLOD1and_AL117692_1-Unnamed_21
Genes (11): ADRA1B RPTOR PHKB SLC16A14 ARID4B RMI2 GPD1L ATL1 DMAC2L PRXL2A ASIC2

Column: 12885_2024_12367_MOESM4_ESM.xlsx-CDKL1_OPRD1_PLOD1and_AL117692_1-Unnamed_23
Genes (11): PCDH11X ABLIM3 SLC16A14 ASIC2 PRXL2A GPD1L WDR62 CDKL1 ARID4B RPTOR CSAG3

Column: 12885_2024_12367_MOESM4_ESM.xlsx-ATP13A2_RBFOX1_EPB41-Unnamed_1
Genes (19): NCKAP5 MAN1C1 ASIC2 SLC16A14 SLCO1C1 PHKB RBL1 B3GAT3 MBP FGF12 PRDM11 TASP1 XPO7 CDK20 PCDH11X SLC26A3 ABLIM3 PLXNC1 BRCA1

Column: 12885_2024_12367_MOESM4_ESM.xlsx-ATP13A2_RBFOX1_EPB41-Unnamed_3
Genes (9): PRDM11 TASP1 CDK20 DLG2 ASIC2 TLK2 ABLIM3 NBPF20 MBP

Column: 12885_2024_12367_MOESM4_ESM.xlsx-ATP13A2_RBFOX1_EPB41-Unnamed_5
Genes (8): PRDM11 NCKAP5 SLC16A14 NBPF20 TASP1 ASIC2 CDK20 DPEP1

Column: 12885_2024_12367_MOESM4_ESM.xlsx-ATP13A2_RBFOX1_EPB41-Unnamed_7
Genes (7): NLN GPC6 CATSPERB MBP ELMO1 PLEKHH2 ASIC2

Column: 12885_2024_12367_MOESM4_ESM.xlsx-ATP13A2_RBFOX1_EPB41-Unnamed_9
Genes (17): SLCO3A1 C5orf34 EXOC2 UNC13B CDON COL14A1 SLC39A11 QSER1 TASP1 ZNF613 PPP1R42 TRPC5 CDH13 GPD1L VAT1L STK39 KCNQ1

Column: 12885_2024_12367_MOESM4_ESM.xlsx-ATP13A2_RBFOX1_EPB41-Unnamed_11
Genes (14): ABCC6 DGKB ZNF493 RUNX1 GRID2 ADGB RHOT2 CEP135 CPT1A SPATA21 LRCH2 PCDH11X PDE4B PTBP1

Column: 12885_2024_12367_MOESM4_ESM.xlsx-ATP13A2_RBFOX1_EPB41-Unnamed_13
Genes (19): ITCH IRF2BPL CDH13 LRMDA AFF3 PCDH9 ZCCHC14 ARMH3 CAMK1D GMEB1 BAZ2B TRAM1 ASIC2 CA10 OPRD1 PIK3C2A FBXW10B SLC16A14 CDKL5

Column: 12885_2024_12367_MOESM4_ESM.xlsx-ATP13A2_RBFOX1_EPB41-Unnamed_15
Genes (5): BMPR1B SLC36A1 ASIC2 GPD1L CCDC50

Column: 12885_2024_12367_MOESM4_ESM.xlsx-ATP13A2_RBFOX1_EPB41-Unnamed_17
Genes (10): WDR62 MACROD2 ASIC2 SLC16A14 PTPRD DNAL1 OPRD1 PAK5 RYR2 GRIA4

Column: 12885_2024_12367_MOESM4_ESM.xlsx-TSPY20P_TASP1_PCDH11X_POLA2-Unnamed_1
Genes (18): FGF13 ELOVL7 SLC9A9 NUTM2D POLN WDR62 DPYD ELF2 MYO1B CC2D2A HAUS3 SLCO1C1 CDKL1 ASIC2 F8 PLEKHA6 FAM20B MDGA2

Column: 12885_2024_12367_MOESM4_ESM.xlsx-TSPY20P_TASP1_PCDH11X_POLA2-Unnamed_3
Genes (20): CD2AP SLC16A14 C1orf141 DOCK3 RBFOX1 ASIC2 PKHD1 XCR1 SLCO1C1 CFAP95 LRRC4C CEP112 CRLF3 NCKAP5 DENND4C WDR62 GCK OBSCN SLC10A7 NREP

Column: 12885_2024_12367_MOESM4_ESM.xlsx-TSPY20P_TASP1_PCDH11X_POLA2-Unnamed_5
Genes (11): ANK2 ASIC2 PLXNA3 CDKL1 PLXDC2 TGFBR1 NCKAP5 STMP1 SLCO1C1 TGFBR3 SNTG1

Column: 12885_2024_12367_MOESM4_ESM.xlsx-TSPY20P_TASP1_PCDH11X_POLA2-Unnamed_7
Genes (33): TRAF3IP2 SLC60A1 LARS2 FAM186B MICALL1 GALNT16 SNTG1 FLRT1 KALRN TBXAS1 SYNE2 PLGRKT CTBS EFCAB8 ASXL2 SMC6 SGCG MICU1 MYO9A GSE1 EPHA5 ANO10 CDC42EP4 AFF2 CAMTA1 PCNX2 RIOK1 NEO1 KLRG1 DHX35 NUP93 ATP13A2 PHACTR1

Column: 12885_2024_12367_MOESM4_ESM.xlsx-TSPY20P_TASP1_PCDH11X_POLA2-Unnamed_9
Genes (37): DOCK9 FAM13B PLB1 ATP13A2 ATP10A RGPD6 RINL FSTL4 KRT86 RALA ZNHIT6 SEZ6L2 GRID2 PID1 KLHL12 GPAT3 ANO10 DRC9 SPC25 SAMD4B ZNF618 ETV6 ACAN RAD51B MPP7 RBFOX1 SNUPN TMEM63C STIM1 SMOC2 ST8SIA5 SUZ12 LRMDA KLHL20 CNGB3 FXN CACNA2D2

Column: 12885_2024_12367_MOESM4_ESM.xlsx-TSPY20P_TASP1_PCDH11X_POLA2-Unnamed_11
Genes (7): MCCC1 RASSF3 ACAT2 TPK1 THUMPD2 ATP13A2 HMCN1

Column: 12885_2024_12367_MOESM4_ESM.xlsx-TSPY20P_TASP1_PCDH11X_POLA2-Unnamed_13
Genes (29): PCDH11Y COX19 SLC41A2 UNC13A SLC38A4 PSMD11 NGF THBS4 AAK1 FOCAD ALS2 MRC1 ADAP1 TSGA10 SEC16B SUGP2 TPCN1 CCDC85A RASAL2 TDRD3 RNF41 TYMS CELF2 PPP1R1C XKR9 ATP12A OPRD1 ATP13A2 PTGFR

Column: 12885_2024_12367_MOESM4_ESM.xlsx-TSPY20P_TASP1_PCDH11X_POLA2-Unnamed_15
Genes (33): COL5A3 HS6ST2 DIP2C ANO2 PLA2G6 ANKRD53 MPHOSPH6 TXN ACAP2 CCDC7 SERPINB5 BACH2 ZNF365 TMEM178A ANK2 DAB1 NASP DPYD CYB5R4 TCF4 NAA25 WWOX DLG2 CLCN5 GATAD2B SPTLC3 MCU MGAT4C UBE2D2 TBC1D5 PCDH11Y DKK2 VPS13A

Column: 12885_2024_12367_MOESM4_ESM.xlsx-TSPY20P_TASP1_PCDH11X_POLA2-Unnamed_17
Genes (12): COL24A1 CSMD1 MGAT5 OPRD1 RBFOX1 ATRNL1 PCDH11Y CD151 ABCA13 SEZ6L SH3GL2 THADA

Column: 12885_2024_12367_MOESM4_ESM.xlsx-TSPY20P_TASP1_PCDH11X_POLA2-Unnamed_19
Genes (38): SLC16A14 CAGE1 USP6NL CPT1A CTNNA2 GRM4 WDR62 PIGL GLT8D2 GABRD UGT2B17 ZBTB20 PARG PLCL1 BACH1 TRAM1 TBL1X HIVEP3 MBP CCDC192 BAZ2B SEM1 PRXL2A HSD17B4 PRDM10 LRRC4C GPD1L TFCP2 ADAM22 GPCPD1 PLCH1 ACMSD CDK20 ASIC2 EPS8L2 RAB3B FRAS1 NOTCH3

Column: 12885_2024_12367_MOESM4_ESM.xlsx-TSPY20P_TASP1_PCDH11X_POLA2-Unnamed_21
Genes (28): PRPF31 TNRC6A PRDM10 DPP10 SHROOM4 MAGI1 TLR7 PRXL2A CDK20 GRIK4 NQO2 FAM120B MLLT10 FHL1 GPD1L ANK3 ARHGAP31 CPT1A PODXL LPCAT2 DMXL1 LPA GRM4 PLB1 MBP TAFA1 ASIC2 CTNND2

Column: 12885_2024_12367_MOESM4_ESM.xlsx-TSPY20P_TASP1_PCDH11X_POLA2-Unnamed_23
Genes (14): PRXL2A WDR62 GPD1L MBP SLC16A14 CDK20 CPT1A ASIC2 AQP11 PHKB TRAM1 H3-3A SLCO1C1 EVL

Column: 12885_2024_12367_MOESM4_ESM.xlsx-PHKB_and_CPT1A-Unnamed_1
Genes (45): CSMD1 EXT1 ATP13A2 CDKL1 HSPBAP1 LCORL RBL2 CORIN NCKAP5 TKTL1 TGFBR3 ESR1 LENG1 ART4 PXDNL CYB5R4 UMAD1 LPAR5 CSPP1 TRAM1 IQCH CFAP54 EXOC6B PFDN1 PLCL1 GALNT7 RPTOR PHACTR1 CCDC30 IARS2 DNAH12 ANK2 SPIDR WDR62 NDUFAF6 CCDC171 TCF3 NPRL3 CNIH3 NPTN HEPACAM DOK5 GPC5 KIAA1217 SRGAP1

Column: 12885_2024_12367_MOESM4_ESM.xlsx-PHKB_and_CPT1A-Unnamed_3
Genes (52): GATAD1 RBMS1 POU2AF1 GPM6A DEFB123 PROS1 GRK5 TLE4 FAM169A DLG2 WDR62 TPK1 SNAP25 GCNT1 TRPC4 TRAM1 FAM120B PCCA SCGB1D4 DYM ARAP1 BCAP29 CSRP3 CDHR5 SPOCK1 CCDC88A MTA3 GALNT14 HTR1E ADRA1A DOK6 ADAM32 SLC19A1 NDUFAF6 TGFBR3 CLIP2 LTBP1 PRKDC FARS2 WWOX ZCCHC24 STARD10 GIGYF2 MCRS1 CDKL1 LSAMP IL1RAPL2 UNC80 NIM1K ADAMTS16 IGSF1 ATP2B2

Column: 12885_2024_12367_MOESM4_ESM.xlsx-PHKB_and_CPT1A-Unnamed_5
Genes (27): QTRT2 TRAM1 PSG1 CHI3L2 CDKL1 ARHGEF11 CCDC178 ANKFN1 TGFBR3 SFMBT2 SLC9B1 TBC1D32 FGD3 GPR139 LAMA2 NUBPL CPAMD8 POLA2 NPIPB2 GSAP ZNF280D WDR62 WDCP FAM110D ASIC2 BABAM2 CLDN10

Column: 12885_2024_12367_MOESM4_ESM.xlsx-PHKB_and_CPT1A-Unnamed_7
Genes (59): CLDND2 CNTNAP2 ABCA10 RAPGEF4 SAMD8 KCNH1 ADRA1D TJP1 FAM171A1 ZNF490 CFAP69 MUS81 GFRAL AKAP5 IFT88 CYREN UBE2D2 MTCL1 CHN2 PLOD2 ZNF148 LATS1 APBB2 PMEL BRCA1 SERGEF SCYL2 TSPOAP1 R3HCC1L FANCD2 MC5R RBMS3 POLA2 PPFIA2 PALD1 ALK KSR2 SUCO RAPGEF1 THSD7A SPATA16 C13orf42 COLGALT2 TTC7A ALLC DENND4C ATG14 CUX1 PCLO TTLL4 FRMD5 ZRANB3 LRP5 PITPNM2 ASTN2 GNAL ATP8A2 ASXL1 PDE6B

Column: 12885_2024_12367_MOESM4_ESM.xlsx-PHKB_and_CPT1A-Unnamed_9
Genes (61): POLA2 NOS1AP CUEDC1 NUDCD3 NRXN1 MBOAT1 ZNF385D POLR2M KMT5B TPH2 CNTN4 TSFM MTHFD2L ABR SMPD3 OR2F1 COLQ DENND4C ABCA4 ADAMTS2 CAMTA1 HCRT PLCE1 SPINK2 PIEZO2 GOLM2 ADAM18 FBRSL1 GMFG ROBO2 CARMIL1 TBCK ANK3 TLN2 STXBP5 SKAP1 PRKCE CEP55 DYNC1I2 NAALADL2 FRMD4A SLC45A2 S1PR5 BLTP3A SPAG17 POLR2A MMP26 ANKFN1 GLG1 LSAMP CDH18 CMIP NKAIN2 EVC2 MUC4 REV1 GPSM2 RNF41 MYO1E DNM3 IL1RAPL1

Column: 12885_2024_12367_MOESM4_ESM.xlsx-PHKB_and_CPT1A-Unnamed_11
Genes (29): SRGAP2B PLCG2 GTF2IRD1 EFCAB6 FNDC3A TBCA USP10 DCHS2 NXN CSMD2 SLC24A3 PDE4D ELAVL4 VASP RBFOX1 CDC37 SLC27A5 ERI2 IL1RAPL2 POLA2 HS2ST1 PRKCE FBXL7 KMT5B PRP4K ADAMTS10 RBM47 TTN RNF39

Column: 12885_2024_12367_MOESM5_ESM.xlsx-SP-RNAs-Unnamed_1
Genes (1655): ZSCAN26 COX6C ABCG4 BSG AHCY MBOAT7 TPRA1 ERI3 PLPPR1 MYL1 ZNF577 CPEB1 TRAM2 FBXO16 EBF4 WWC1 PSKH2 MTHFS CAMSAP1 ZNF268 LRP11 PDGFC ATL1 SAP130 ZNF576 GOLGA8F LACTB2 ALDH1A3 GUCY2C HSD17B12 SNX15 BARX2 MRPS28 PLD5 DFFA HCRTR1 LHCGR RBBP8 KAT14 AGL HDHD2 JDP2 ZNF629 C5orf46 TP53BP2 KDM7A CCS MIDEAS RAB5C PABPN1 ZNF433 PRKCSH AFF4 ECT2 ZNF823 HECA F13A1 LIPK SLC17A1 CLCA1 SIPA1L2 C1orf159 ERP44 SPATA17 ENG MRAS MYH3 TLE4 NEDD8-MDP1 ZEB2 PELI2 GDAP2 MST1R ANKRD31 CCDC62 TGM3 LZTFL1 SSBP1 LBH PGA3 PLXNA4 BRD10 VWCE SNCA TACR3 NRCAM ESRP1 LRRC23 SFTA2 MYH11 IFIH1 GNAT2 OR9Q1 STX11 KIF4A TPPP2 PPFIA3 ZNF660 OFD1 DKK3 OPHN1 NANP DIO2 TAPT1 ITGA2 DPY19L2 ADCYAP1R1 DUXB PYGL SARS2 COL28A1 SMCO4 TREM1 MAPK8 TRAF2 NFIX MUSK CSNK1G3 PIN4 STAT2 ENOX2 RBPMS NPAS2 ATAD3C DRC3 LMBRD2 ITPR3 ZNF707 PSD2 LANCL2 METTL5 SLC26A8 XPNPEP1 COMMD1 ARHGEF18 MRPS18C URGCP-MRPS24 DGKH ASB9 PYY SCG5 CLEC17A STAP1 WDR27 EMP3 UBE2W MINK1 L3HYPDH SYCE3 CIRBP TRPM6 ZBTB2 IGSF6 IGSF3 TMEM184A NPR3 ODF2L SMTN ADAM2 NDRG4 NBPF12 TRMT1L DGKI ADAMTS14 SEMA4G SPATS1 CERKL SCYL3 APBA1 PLCZ1 URI1 PIKFYVE PRPF40B VLDLR PIK3R1 UGGT2 UBP1 TCF7L1 PHTF2 SLC35G1 EIF3C TAB1 SETD7 CNNM2 ZSCAN5C QSOX2 TMBIM4 MTO1 NLK VWF STAC FAM90A24 LRCH1 CCL16 BAAT CERS1 ARV1 PLEKHG4B BCL2 ELP4 SPINK8 TTC5 ZBTB49 RAB7A ABR ANKRD29 PLA2G12A GIMAP8 PTK2 NMNAT2 ARMCX5 DAB2 DIDO1 RET CHST5 FBLN1 SORCS1 TMEM14B MMP11 SCYL2 HOXB3 LGI2 PDCD1LG2 MB GRPEL1 SHE TULP3 CSE1L ST3GAL1 IQSEC1 ATP2C2 ASB3 IQGAP1 AKAP13 SLC9A1 TPH1 PRPF4 SORT1 TBC1D8B LHFPL7 MATK PRPF38A PEG10 CCDC30 SYS1 SFXN2 SLC25A2 MERTK VPS50 PIWIL3 GPATCH2L SV2B SELENOI ZC3HAV1 PCGF5 JMY VRTN ST6GAL1 SMCR8 KLHL33 PPP2R1B C1orf226 NRBP2 HAPLN4 ZNF804A SLIT1 TINAG VPS37A FNTA MIIP FBXO36 GUCY2F RHOBTB1 ECRG4 POLR2F OVOL2 RSPH10B2 MAP3K12 ZC3H10 ZNF114 HMOX2 PKM SLC25A46 SLC49A4 SAA4 PPFIA1 ZNF394 ST3GAL3 CLNK TECR OR2G6 FSCN3 NLGN4Y FAM53A GPATCH8 MYH6 SEMA4A TUFT1 GABPB2 TEX55 EGF SIM2 CYP4F11 TMX2 LOXL2 STIMATE ACAA1 FSIP1 ARHGDIB SNTN UBE2H ASIP NKPD1 BPHL KIAA0319L TFAP2A RGS22 TUNAR ZHX3 RPS5 KNTC1 PSORS1C1 PRR5L PKD2 PTCHD1 MRPL33 GMPS AK5 GSTA3 PUS1 PRRG4 ADH4 RP2 ZNF124 PLEKHM2 PHF21A MNT FAM47E-STBD1 AKR1C3 ZNF213 CCDC177 SCD5 PPP3R1 TAF7 FLVCR2 STOX1 ANKRD60 ZNF821 PENK LARP4B GPA33 PLAAT1 UBAP1 TMEM91 AP3M2 TFIP11 TRIM39 CHST8 BPY2 OR4K17 PCDH1 SHD MCTP2 SPDYE5 ANAPC5 YLPM1 ZNF19 UBR2 SGPL1 RAD51C EIF4G2 WWTR1 SMAD3 H3-3A TACR1 RHNO1 PRRX1 CRELD1 ARHGAP5 NUMBL C9orf153 TMEM229B OLAH DBR1 TCP11X2 TMC2 WDHD1 BEND2 PFKP TAF9B RWDD4 CWH43 SNRNP70 AR INA HELB PCSK9 FGF2 ZNF480 RHCE SAFB2 SDHC AP4S1 GLYR1 RARB VPS72 ZC3H11D FAM120C HSPA13 BTBD2 ADGRA1 TLL2 ST7 PPP1R9A MYO3A TLN1 TMPRSS9 IL6ST GYS2 ICAM5 ARHGEF9 NSFL1C ZBTB16 PTPRO AAK1 ADAMTS16 TEAD1 ACSL3 POLR1A TGFB1 BCL2L2-PABPN1 PROCR NUDT3 ELMO2 ZNF395 IFITM3 KIAA0513 DLGAP3 FAM228B MYOZ1 SAA2-SAA4 ZNF277 RUMY3 SCFD2 ACIN1 SLC24A4 TAF2 ENGASE EFR3A CRTAC1 METTL16 SCPEP1 FAM20A MORC3 NCOA6 ANO10 SI HHEX GTF2H4 CAPN13 DNAH9 TSPAN18 L1CAM NUP153 ZNF287 LCLAT1 LRRC37A PTPRC DLG4 B4GALT3 INTS2 EVC FLI1 PIP4P2 HMBS DHFR2 SANBR MOGAT1 PGBD2 PPM1B ZNF713 PLD4 URGCP TMC3 ACSL6 MTOR PTAFR LARP4 SENP7 GUCA1A MAN2A1 R3HCC1L MMS19 C4A C2orf78 SLC17A9 ADAMTS8 SGK3 TREML2 SNCAIP FBXL2 CRADD EXOC3L2 SPINT2 EFHC1 SLC11A2 ARHGEF5 NDUFA10 MAU2 TBC1D31 SIRPB2 ZBTB8A TNC PITPNM3 ZC3H11A TATDN1 LYZL6 ZYG11B IPO5 TRIM39-RPP21 SLC35A3 INTS14 NXPE2 HGSNAT EML5 STOX2 BBS1 SAPCD1 BCL7C SUMO3 PLEK SLC35D1 DMRT1 NFAT5 ATF7 CLBA1 TMEM234 ZBTB44 PHC1 TSPAN12 CYP19A1 TAFA2 FEZ1 NKTR PRDM5 PTPN21 RPN2 SEC31A PFN2 SLC23A2 BTBD8 WDR7 TSPAN5 HACD2 TBC1D2 MNAT1 VPS54 DTWD1 USP16 CNBP IGFL2 EEF1G SLC17A3 REXO2 ME2 DMXL2 DNAI7 GABRA1 RAB5IF DHX29 DHX30 CALU DOCK2 PEX7 PPT2 ZNF670 HORMAD2 THSD7A OR11H7 POSTN IKBKE ARHGEF15 TLN2 TDO2 SCFD1 CFAP74 WHR1 SPDYE11 TRIM62 BRD9 ZNF585A MIDN RAP1GAP2 REXO1 MOCS1 SYT11 HERPUD1 DNMT3B ITGB3BP MCF2L CGNL1 SEC24D SPOUT1 SLC16A1 ATP5MG MTERF4 USH1C POFUT1 COLEC12 SPAG17 TTBK1 ASB10 OSTF1 WNK2 HM13 ZXDC CAPN9 LAD1 RFC3 ATXN7L2 LEPROTL1 FFAR4 MPDZ KIAA2012 ARPP21 CTSS INTS13 MGAT3 MYH8 FBF1 KCNJ6 P2RX4 TMEM125 UBR7 CALR3 ZNF197 INHBC SYMPK ATP2C1 FAM81B ARPC1A KIAA1671 PEX14 TTF1 EPN2 TCHP OTOA FBXW10B THEM4 HNRNPD UNC79 TDRD1 FXYD5 S100A13 HOMER2 LGALS9C SCN1A PUM2 KSR1 BLMH PGF TFR2 PACS2 NRROS ALDH9A1 C8orf74 ENTPD4 ST20-MTHFS ZBED6 COPZ1 PDPK1 GIMAP5 EXT1 PPA2 MROH8 TIPIN CDK11A ZFP41 LRRC37A2 SPIN1 ANKRD13C UTP23 AKAP3 C15orf40 GCNT3 MOB3B CYB561 CFAP92 LRRC63 KCNN3 NEDD8 OGFOD1 DAG1 NAALAD2 TMEM179 CLIP1 NHS KCNAB1 KLHL18 CEP89 UBXN4 PNPLA6 ENTREP2 ZNF112 PPFIA4 MSH4 CEP350 GNAI3 BKGD EIF4B PSTPIP1 SHPRH CDK5 WIF1 CRY1 TBC1D26 DYNC1I2 LRRC74A GTF2B TTLL7 ANKRD23 UGP2 IGFL4 USP54 PIGN ZNF724 SELENOO GTPBP10 NME8 SYNE3 RNGTT BLM VEGFC MAP6 ZGRF1 GREM1 ARPC3 COL22A1 HNF4G CHL1 PDS5A UBXN7 ETV3L ALDH3A2 LYSMD4 TEN1 UTP4 DPAGT1 SCLT1 BRWD3 SLC41A3 PCLAF C20orf141 CYTH1 TMEM107 SPTLC2 DEGS1 FARSB TMEM200A ARMCX5-GPRASP2 GPI CDK2AP1 RPL23 VSIG10L RNF169 ATP10A IST1 TWF2 CELF5 DRD1 TTL VARS2 EIF4EBP1 ACP7 AP3S1 CBL TAF6 RCBTB1 GALNT10 XRCC5 BRMS1L PHACTR3 MELK LRRFIP2 TCTN2 USP17L10 CFHR1 EIF3H RILPL2 ZNF780A FNDC1 STX3 CATSPER3 TNNT2 CHP1 GLYATL3 NUP210 SRRM5 NIBAN1 MYO1F TDRD5 HLA-DMA FOXN4 SESN1 DDX19A VSIG4 CLUH GLE1 FGGY KLHDC10 LGR5 RPS10-NUDT3 LY6G6F KANSL1L DLG5 DNAI2 TRIM16 TES CCDC110 GFPT2 VTI1B UQCC6 ODR4 ABHD16A LY6G6F-LY6G6D FPR1 ZNF100 SLC30A8 TLK2 WFDC1 C14orf93 CENPP C17orf100 CCDC144A MAN2A2 OR2D2 CCNJL WFIKKN1 FKBP1A EVI5 CDK19 ROBO3 ZNF205 TYSND1 SLC35E2B KHDRBS3 OXNAD1 TTC12 TMX1 SAG ARHGAP6 MBTD1 ANKRD39 MYO15A NREP SMC1B GNG12 CPB1 MYO19 UPP2 ABL2 ACSS2 TNFSF8 CHSY3 FBXO28 HTD2 C6orf132 GPR83 MUC20 CABIN1 ELOVL6 SPIN3 ATRN SRD5A1 RCC2 PHGDH SSB LNP1 HOPX FAM86B1 SPMIP2 CCT7 ZC3HAV1L DYNLT2B RGSL1 TTLL11 STIM1 CCDC169 PUM3 CIMAP1C RAB4B BIRC3 BLCAP DOCK10 LYRM7 TTC23L EFNB2 MAP9 MTMR2 PRKX ATRX GALNT9 CYP20A1 FADS3 NQO2 FCAR GNAT3 MLLT1 NAMPT DGCR8 SPDYE16 HMBOX1 CCNYL1 TESC ABCA6 ZNF174 SAMD4A ZNF343 VPS26C ARHGAP15 PLEKHS1 MYBPC2 TTC13 BATF NHSL2 DCST2 DNHD1 CACNG3 TTYH2 CCN5 FRA10AC1 HDAC7 NECTIN3 TUBA4A ZNF26 DCK RPP14 RALGPS2 MACROH2A2 HLA-C CLDN7 LRRC20 GOLGA8A TBC1D9B NCOR2 CORO2B ADAM19 CDH10 LYVE1 ITIH4 TBX15 TRIM33 PLA2G6 PAX2 THOC2 GSR SAXO2 OSBPL2 ANKRD30B CA3 EPHA2 FAR2 ALDH16A1 XYLT1 ACTR3 CHD7 CLTA CARD8 SERPINE3 ABCB9 SYT15 BDKRB2 DNAJC14 SYTL5 FAM181A PHF20L1 SYT16 ALG13 ST3GAL6 UGT8 DPH6 GABRB3 HIKESHI POLN AMOTL1 CPSF2 IRGM COX15 RCOR1 RPL36A ARFGAP3 BSN KIAA1614 DPY19L4 C5 HGF COL16A1 SPMIP7 SLC9C1 HROB FPGT NTNG1 C2orf69 SLC20A1 PPT1 LAIR2 KCNQ3 RNF44 PTPRS RCAN1 NEFL TSC2 RPS6KA3 PCBD2 CASP8 PRSS2 NOL7 OR7A17 TAP2 DYSF PCNX4 CFHR4 EPCAM MMP24 TMPRSS13 FAM199X CRACR2A PILRA ARHGEF33 COL4A2 GDF1 FOXO1 MYSM1 ITGA5 SEC16B TM4SF4 ELF2 CHD8 FXYD6 NFAM1 AGFG2 CCDC117 TMEM163 MORN2 LSM6 NID1 DZIP1L ACOT12 MYO5A SPRYD4 FAM177A1 RTN4 ST3GAL4 CCPG1 RIPOR1 REDIC1 ZNF655 PRMT3 GCA SKA1 SLC47A1 TMEM221 AGAP4 PSMA6 PIK3R3 SEMA4D BTF3 KLHL1 M1AP OR2A5 SFRP4 UST PTP4A2 FAM234B GGT1 DTX1 HYAL3 NID2 CYB5R3 SLC37A3 SORD BMP6 UNC13A ZNF69 ALDH18A1 IFITM2 ME3 CHRNA2 ATP6V0A2 CYRIA DEMA1 SLC38A4 FAM169A ATAD5 NIPA2 GSDME SCN2A CFAP20DC ANKRD17 KCNJ10 ZC2HC1B AKAP7 NDUFA12 SETD5 MAP3K5 PKD2L2 FANCI RNF144B AREG ST18 ZNF695 DHX8 SUSD1 APPBP2 ABCA9 POTEC POLR1C SLC46A1 RETREG1 SPTA1 ANKRD12 ELL LRRC39 U2SURP ATXN1L GALNS TMEM150C ETV1 FARSA DENND11 PPP1R12C SCAF11 SSUH2 DTHD1 DEF8 NUDCD3 RHBDF1 FCN1 MRPL44 TIAM1 RHOH TMCC2 ZNF681 SULF2 VWA2 TXN SLC25A51 MOK INPP5K RAD23B GRIN3A ADGRF4 F3 SLC38A9 HSD17B3 EXOC6 ABCB5 RAB3IP ARHGAP29 NPIPB3 AP1G1 C19orf12 CHD3 CYTH2 HSPA6 MOB2 IQSEC3 EHD2 HYLS1 ZNF175 TSGA10 GREB1 CRTC3 YY1AP1 EDARADD PPP1R14C MEIS1 HEG1 RPS13 NF2 ALG1L2 NFE2L2 POU2F1 ZNF529 MOXD1 ZDHHC11 FAM171B BIRC2 RAB37 NABP1 MCM8 PIEZO2 MS4A1 SENP3 MKNK1 WDR86 VPS13A NKD1 GRAMD1B SIM1 PDLIM1 CLTCL1 CYP2B6 C9 DCP1B IDH3A HIGD1C NETO2 SPAG6 TIPRL ME1 TCTN3 FXYD6-FXYD2 MOB1B SMPD3 MMP8 NIPAL2 SKAP1 SPATA7 PLOD2 PPIE PPIA TDRD9 PHACTR2 RPL17-C18orf32 SULT1B1 CCDC88A CBR4 TRPM8 SIRT5 SLC3A2 MEIKIN BRF1 NRG2 ERN1 NCR3LG1 USP35 HEATR5B DCTD GPNMB NT5DC3 TUBB2A SEM1 EIF6 CLEC16A PVR RBPJL DLG1 LVRN NUCB2 DOK1 MYOM2 EPC2 SPACDR TEP1 ETV5 EPS8 EXOC1 ICE2 CYB5D1 ZNF385C ADAMTS17 SPSB2 CPED1 NLGN4X CCDC43 PIGT UNC5A BAIAP2 CFAP47 HERC3 TRABD2A ALDH2 SSBP2 LEP ZNF831 DNAAF5 SKAP2 DENND4A PHC3 NOS2 INTU COL15A1 HLA-B SIRT1 PCDHB15 ABHD2 FAM149A BHLHE40 MYCBP2 KISS1R C16orf96 TBPL1 CPSF4L BCKDHA NEURL1 ZNF512 PAK3 EIF2AK1 SPATA31F1 NADSYN1 CECR2 MAGEC3 GBF1 EIF3K IL17D ERICH6B SLC44A5 FERMT3 HEATR5A R3HDM1 CLCN3 KLHL29 RFC4 ADPRHL1 ZNF335 FAM90A14 A1BG CYP3A43 PACSIN2 ARMH1 TNFSF4 SYDE2 ZP3 TRNT1 TSNAX PIWIL1 ENAM PLPP1 POT1 VGLL2 TBC1D14 NOD1 PAK6 SNED1 CEP128 EYA4 IQCK LY6K MLN LAX1 ZNF92 ODAD2 SLC31A2 CD59 TARBP1 TSPAN7 RAB12 VSTM5 MTR SLC4A8 ST6GALNAC5 HPS5 SERHL2 TMEM247 DGUOK LYRM9 C4orf51 ZNF267 SPAG9 ZNF83 PCNT FOXJ3 TRIM72 C11orf96 MYOT ZNF682 SUPT16H ATP13A4 MAEA TRIM22 SMG1 ANKHD1-EIF4EBP3 TMEM52B NTS PRPF18 TMPRSS11E C1D TVP23A SYCE2 ERG CLOCK TPRG1 ZNF579 C11orf58 REPS2 RACGAP1 SPMIP6 STX16 SDK2 CNOT9 BDP1 PIP5K1A SMIM35 MAGOH GET1 APC CETN3 TH ACAD11 ZNF20 AHCYL2 DNASE1L3 ARHGAP28 SH3BGRL2 SHROOM3 NCAPD3 PDE6A SNRPD3 PPIC PDCD11 MUC21 ABCA2 ZFYVE26 DHH ARMH2 KIN PELP1 ARPP19 ADSL SURF1 ESYT1 TLE1 CHRNA5 DNAL1 ABI1 POLR3C SETD1A FAM174B NTRK3 TMEM128 TJP3 LTV1 LIN54 NRIP1 TMEM245 PPP2R1A SPEF2 TSACC TMEM191C CCER2 RBFOX2 SAMD3 MUCL3 AK9 HIC2 IGHMBP2 SF3B1 MAP6D1 MPZL1 RNF17 ZNF66 TCF24 C8B OTOF STIMATE-MUSTN1 LCMT1 EXOG NT5C3A PHKA1 FAM90A11 MPV17 ABCD4 NOX5 MS4A10 PLA1A DMBT1 DCAF5 LAYN KIR3DL1 MTERF1 MSI2 PLGRKT ARHGAP8 DDX47 OTULINL SLC9D1 OR11A1 SMOC2 TICRR RTKN2 PRR5-ARHGAP8 TSC22D4 RNF212B RC3H1 KCTD1 ZFP91 GIMAP1-GIMAP5 NUTM2F SLC27A2 KIR3DL3 C1orf185 FNDC10 USO1 CLMP MIMS1 GPC4 NAA16 TRIQK RPS9 TNRC6B DLG3 IL1R2 NTNG2 MLXIPL NIPA1 KDM5B TGIF2-RAB5IF RHOT1 CEACAM5 FBXO25 GFRAL SRCAP ATL3 RIPOR3 UPF3B ROCK2 EDEM1 USP3 COXFA4L3 ANO2 GOLGA8S FAM107B CCT5 ULK2 RAB28 TCP1 POLD3 RRM2 TAF4 IGFLR1 PRSS48 ETV6 ANO9 ANGPT2 ENTPD5 LIMCH1 ZNF585B OARD1 MOSPD2 SLC38A5 SYBU MFAP3 PNO1 SEMA4F XKR5 C8orf44-SGK3 ITGB1 RBM33 ABI2 WDFY4 TMOD4 LNPEP FAM53B CLASP2 CLN8 PRLR IFTAP ZNF45 ABHD17B FBXW8 KLHL26 GCLC HLF PPHLN1 DISP1 CGGBP1 NEK10 NXF2B MAP2K2 TRPM4 PSG8 AMY2B RGS20 TTPA KIF3C MFSD6 MAPK3 SLC39A8 GADL1 METAP1D TAF4B CDK5RAP3 DEFB1 POMZP3 SKIC2 RPL36A-HNRNPH2 CAMKK1 AGRN SOAT1 XIRP2 INTS6L ARMC6 XPA ABHD17C PRPSAP1 HLA-DRB1 HBP1 LAMP3 YPEL2 ZNF84 EBNA1BP2 ITCH PPDPFL RNF125 GDPD5 RNASE11 COL3A1 SPINK5 GORASP2 PTPN9 FANCD2 MGAT4D LRP8 PCBP4 PMS2 TBX18 CISH SOS2 CYFIP2 ASPM LPCAT3 USP17L18 TFAP4 AKR1C2 DNAJA4 NPIPB15 HINT2 ACOD1 RCOR3 LMNB1 NUDT5 CHRNE RUNX3 ZDHHC17 FCGR3B HSD17B11 ADAM22 PGK1 BRINP2 MORF4L2 ACTR10 ZNF613 SYTL3 SAA1 CTSD MAML2 DCAF8 UPK2 BLOC1S6 ALKBH1 LOXL3 LPCAT2 CDH6 ZNF573
